Paper: PMC2654964
Gene lists read by software from the paper's tables and supplementary files (Rummagene). Names were converted to human gene symbols, whatever the organism studied; row order is not kept.

Column: pgen.1000442.s016.xls-Sheet1-Gene_Symbol
Caption: rhythms were not seen in NIH3T3 or U2OS cells (Figure 2, Tables S4 and **S5**)  U2OS cycling genes. Cycling genes were identified which had false-discovery rates less than 0.1 by COSOPT as well as a COSOPT period length greater than 20 h and less than 30 h.(0.02 MB XLS)  Click here for additional data file
Genes (10): BMAL1, CRY1, DBP, DEDD2, NR1D1, NR1D2, PER2, PER3, TEF, WDR6
